Paper: PMC4820667
Source: Rummagene, which extracts columns of genes from supplementary tables. Genes are given as human symbols even where the study used another organism, and not in the table's order.

Column: mmc2.xlsx-E_Discov_DE_upstr_reg-Upstream_Regulator
Caption: Supplementary appendix 2
Genes (228): IL15, OSCAR, LPAR2, SMAD4, CD74, PPARGC1A, TLR9, RFXAP, ICAM1, ICOS, CCL5, ZAP70, TP73, MAP3K14, BRD4, EGF, INS, IL21, C5, IL13, FOXP1, RAMAC, NDUFA13, CEBPB, PRKCE, CRHR1, GSK3B, PAX5, CD28, PTGER2, VCP, NCR3, CEBPE, SREBF2, RGS3, BRD2, NFKBIZ, IL18RAP, CTNNB1, PTGS2, RUNX1, IKZF1, MAPK1, TNF, FFAR4, GATA1, NGF, ERN1, SMC3, CAMP, IL23A, EZH2, BCL11B, GLI1, MICU1, PLA2G2A, IL6, COL18A1, CIITA, E2F4, F2RL1, CD300LF, NOX4, HSP90AA1, IL27, MEF2A, PCDH11Y, GNA15, MXI1, CSF2, ZNF423, PRR7, IL18, NSD2, EBI3, IL5, SOX11, FOXO4, NUCLEOLIN, HDAC3, PAK6, CSF1R, POU2F1, TCF4, IL10, GPER1, PTGER4, ATF4, MAP3K11, BRAF, CDK9, IL3, EBF1, HNF4A, TP63, STK4, IL17RB, PAK4, IL2, USF1, MYCBP, IFNG, BCL6, CLDN7, SREBF1, IL7, STAT3, FOS, MMP2, NFATC2, ZMIZ2, CREBBP, PIK3C2B, DICER1, RFX5, SH3KBP1, MYCN, NME1, FER, KRAS, CDKN1A, ID2, NEO1, TP53, IL1B, FASN, SELPLG, NCOR2, CD3E, WNT3A, MAPK9, IFNAR1, IL22RA2, SP1, NFYA, NUPR1, FES, IL4, TREM1, ADIPOQ, ZBED1, SNAI1, NPC2, TGFB3, FGF7, NFKB2, DEK, NR3C1, LPAR1, NR5A2, LILRB1, IRF1, CD40LG, DRAP1, HIC1, MYB, RUVBL2, AR, CD4, PGR, TGM2, ANXA2, NOS2, CHI3L1, IL12B, NFATC3, ETS1, ACTL6A, MAX, SOX4, PRKACA, ARTN, SIN3A, RBPJ, DUSP1, NFATC1, APC, CRHR2, MAPK3, TAF5, BAG3, HSF1, TLR2, TBX21, ILK, BTK, CHTOP, SATB1, HIF1A, MSC, PRKCA, CRTC2, TNFSF15, E2F1, IKBKE, CEBPD, LNX2, SMPD1, PIM2, MYC, INPP5D, CEBPA, FOXP3, WNT5A, SPI1, TSC22D3, OGA, RELA, CIP2A, CD40, MAP3K3, CXCL8, TGFB1, AHR, JAG2, S1PR3, REL, CD44, IL22, PPRC1, SMAD5, SERPINF1, MRTFA, TRAT1, CD46, HLX, CCR1, ITGAL

Column: mmc2.xlsx-J_Discov_prediction-Gene
Caption: Supplementary appendix 2
Genes (34): TFPI, TDRD9, PWP1, CCNB1IP1, INO80, THADA, MAGOH, CCDC71, CHCHD10, PDCD6IP, DNAJA1, MIB2, MRPL11, SLC39A8, DYRK2, ADGRE3, REX1BD, CLEC1B, TMEM141, CD79B, PPARG, FHL2, RPL7, ZNHIT3, B4GALT7, RIPK2, S100A12, NIPSNAP1, NR2C2, GALT, ZAP70, MDC1, ARL14EP, RDH14

Column: mmc2.xlsx-K_ET_signature-Unnamed_0
Caption: Supplementary appendix 2
Genes (326): C1orf54, PPRC1, IL15RA, TAP2, PSTPIP2, CD80, PUM3, BATF, HCAR2, STK26, DHRS9, PLEK, PHF11, SNX2, RELB, CYP27A1, MAP3K8, RNF135, SLC26A11, PIM1, NDP, LILRA2, TIMP1, IDH1, ALDH2, TACC1, TNF, ACSL5, FCGBP, CSF3R, TBC1D2, EBNA1BP2, HOMER3, BZW2, NETO2, ZDHHC9, SMS, PARP14, B4GALT5, SLC27A1, NOC3L, IL10, LGMN, P2RX7, TNFAIP3, DDX10, SIRPB1, SASH1, SERPINB1, ALOX5, SVIL, GUCY1A1, CD38, CTSB, TMEM70, HCAR3, MT1E, NT5DC2, PAICS, RPS24, CCL3L3, RNF13, HELZ2, FRAT2, ENG, IMP4, SOCS1, CYP26A1, BCL11B, TRPS1, PDSS1, PMAIP1, ELOVL7, XAF1, LMNA, CD69, DNAJB6, KCNJ2, FBP1, TNFAIP8, RAB11FIP1, RTN3, WAS, CSF1R, EFHD2, YRDC, UTP4, MT2A, GNAI2, NOP16, PLIN3, IRAK2, TNFRSF9, IARS1, NCF4, TNFSF10, CCL3, ITGB5, CAPN1, TMEM51, NTAN1, ZYX, SLC36A1, SDC4, PTGER4, ARHGAP30, RCBTB2, CUEDC1, CFB, GADD45B, CD40, MBP, RPL34, CORO1C, TNFAIP2, MAPK13, CYTH4, IFNGR1, ADA, CXCL1, GCH1, RRS1, KCNJ15, SRI, UCK2, YBX3, ACSS2, BTN3A1, CLEC7A, MACROH2A1, PFKFB4, MARCKSL1, PDGFRL, NFKBIZ, YWHAH, SLC2A6, CTPS1, MMAA, TRIM25, CASP5, GPNMB, NBN, TOMM40, INSIG1, SIGLEC10, NFKB2, C5AR1, S100A12, ZNF467, RHBDD1, NCEH1, RCN3, SLCO2B1, CYP2S1, IRF7, PYCARD, LIMS1, TGFBR3, NOCT, ADAR, CDCP1, SERPINB2, ACOT13, TIMP2, TMEM185B, KYNU, LTA4H, PTPN2, SNX10, ACP5, GBP2, TSPAN33, MERTK, CBX3, ZC3H12A, PDK4, ALCAM, TNIP1, ATP6V0A1, PIM3, ANTXR2, ASGR1, GPR162, PARP12, CYB5R1, HAVCR2, TBC1D14, HMOX1, ABHD12, LYL1, CD14, MCOLN2, TRNT1, PIM2, TKFC, NISCH, ZNFX1, NCF1, GNPDA1, SOD2, SLC49A4, CKB, BYSL, PPARG, GNL3, LSS, SPIRE1, RPS6KA1, EVI2B, PTRH2, GJB2, SP140, MAP3K3, BAZ1A, CCL4L1, AVPI1, GALC, HTRA1, SNCA, KLHDC8B, IL6, ISG20, BCL3, CXCL5, IL1B, CD9, PYGL, CARD9, NOLC1, CD274, AEN, PUS7, G0S2, NRP1, LARS1, NPL, ZNF593, IFFO1, NME1, VENTX, ACSL1, SAMD9L, SAMD9, ATP6V0D1, CD86, SLC7A1, ABHD6, CAMK1, METTL1, SGPP2, LILRB5, POMT2, CASP4, CD83, CD300LF, OGFRL1, DAB2, RGS12, BNIP3L, SDSL, RIPK2, SLAMF8, FRAT1, SRM, PDXK, LTA, ADORA2A, HIPK2, CLEC5A, CD36, BRI3, ARRB2, OASL, LASP1, CLEC4A, GTPBP4, DCAF11, CORO1B, IFIT5, CABLES2, IMPA2, HEY1, CCL3L1, CASP1, MYC, FFAR2, STOM, TRIM22, PSMA6, DNAAF1, PAQR4, IL13RA1, RAB31, GPATCH4, BOP1, MSRB1, F3, GRAMD1A, SIPA1L2, CTSH, PPM1M, P2RX4, WTAP, RIN2, NXT1, SLC43A3, DLG4, UBE4B, DUSP6, FOS, CCL5, KLRK1, TNFRSF4, PTGS2, TFPI, DDX21, TSC22D3, MYADM, RASSF2, ADAM9, DNASE2, TTF2, GAR1, PNKD, NUP214, SLAMF7

Column: mmc2.xlsx-P_Valid_DE_upstr_reg-Upstream_Regulator
Caption: Supplementary appendix 2
Genes (215): REL, PTHLH, TREM1, FOXA1, EBI3, MAP3K7, BAG3, MAPK3, MYC, BCL11B, PTGER4, RUVBL1, FOS, CDK9, FOXO1, NRP2, IL21, TLR1, S1PR3, NEDD9, MAD2L1, ADRB2, CSF2, NPPB, EP300, TFRC, ASAH1, SELPLG, PAK6, IL1A, HGF, TNF, STK4, MAP3K3, OSM, ANXA1, BCL3, PRKAR2B, SYVN1, CD40LG, NFKB1, IL4, NAMPT, CD74, IL13, SMPD1, BRAF, FOXM1, IL22RA2, SMAD5, PIK3C2B, IKZF1, IL3, LPAR2, HIC1, DEK, USF2, SIN3A, IL1B, SATB1, CIITA, CEBPA, STAT3, GAB2, PPRC1, TNFSF14, QKI, AR, TAF5, CDKN2A, HIF1A, CD300LF, ELF1, NCR3, MYCBP, FGFR1, AREG, S100A6, CD28, CDKN1A, TP53, HSP90AA1, TLR7, CLDN7, USF1, CREM, NUPR1, SPP1, ZNF423, ZBTB16, IL2, MYCN, NDUFA13, VCP, TYK2, IL22, TNFSF15, GSK3B, TFAP2A, PTH1R, IL10, FAT1, JUN, LRP1, CD40, ZAP70, CRHR1, HDAC1, CTNNB1, CSF3, CCR1, CCL5, RELA, ETS1, TXN, TCF4, LPAR1, FFAR4, OSCAR, RBPJ, YAP1, PRNP, EGF, CAMK2G, RFX5, THRA, UXT, ATG5, GATA1, NCOR2, HNF4A, ERBB2, PTGS2, ANXA2, NOTCH1, NEUROG1, IL18RAP, INPP5D, COL18A1, ERG, DICER1, PTGER2, CAMP, EPO, CD44, IFNAR1, FOXP1, MSC, NFE2L2, NR3C1, TBX21, KMT2D, BAG1, IL17A, BRD2, PRKCE, SOX4, DUSP1, STOX1, IL27, GLI1, PPARG, E2F3, ATF3, MAP3K14, SPI1, SP1, FANCC, ITGA3, CEBPB, SOX11, APC, MBD2, DVL1, PGR, IKBKE, MMP2, FOXO4, RFXAP, CST3, SHC1, LPA, RBX1, IL17RB, LILRB1, ESRRA, IL6, ID2, MRTFA, APOE, IFNG, ZNF143, MTOR, EBF1, CLOCK, SMARCA4, TRAT1, NFYB, SMC3, PAK4, IL12B, MAPKAPK5, TGM2, RTKN, FAS, NGF, BRD4, OGA, ERN1, IL32, IL5, EIF2AK2, FOXO3, SIRT1, SERPINA1

Column: mmc2.xlsx-Q_Valid_prediction-Gene
Caption: Supplementary appendix 2
Genes (10): B4GALT7, CCDC71, SLC39A8, RIPK2, FHL2, THADA, RPL7, CHCHD10, MRPL11, PPARG

Column: mmc2.xlsx-U_eQTL_upstream_an-Upstream_Regulator
Caption: Supplementary appendix 2
Genes (133): ABCB6, PECAM1, SIRT6, IL13, CCR1, BAX, STAT3, TXN, ABCC8, EGLN2, SPON2, CXCL8, SATB1, TRIM24, HNF4A, APH1A, ERBB2, MADD, FN1, CASP2, SNCA, P4HTM, NAA30, MAP3K8, APBB1, TOLLIP, CSF2, MUC1, NCF1, FES, GPX1, EIF4G1, LY96, ADIPOR1, ADAM21, APP, EGLN3, ATXN3, MYC, IL4, ACACA, DHCR24, DGAT2, CD40LG, MAPK1, PAK4, MAP4K4, COP1, INS, EPHB2, USP37, SOST, APOH, PPP3CA, NOC2L, JAK1, HAS2, CCL5, CYBA, GPD1, TGFB1, PSEN2, TNFSF11, AP3B1, IFNL3, NR3C1, IFNG, SLC25A13, NPC1, FAS, KIT, DIDO1, PPARA, SLC13A1, KLF2, HCK, EDNRA, HPS1, MET, BRD2, THBD, IKZF4, ARID5B, LPXN, E2F1, CLEC11A, E2F6, HERC2, TP53, KCNJ11, ANXA7, TNF, IL5, PPP1R14B, TFEB, RAD50, GPR34, DYSF, SLC4A1, NFKBIA, ATG5, APOE, CFB, IRF7, GNA15, ARHGAP21, TET2, CRP, STAT4, TGM2, UBA7, KMT2D, BCKDK, PLP2, INSR, OSM, ARHGDIG, C3, NKX2-3, CYP2E1, ZDHHC2, POR, BCL6B, BID, NLRC5, FHIT, PML, SERTAD2, BOK, MITF, VPS26A, ANXA1, HMGA1

Column: mmc2.xlsx-V_eQTL_trans-Gene
Caption: Supplementary appendix 2
Genes (142): UGCG, TRIR, CACNB3, CAPZB, SH3BP5L, CXCR2, CD37, WASF2, TUBB4B, CASC3, EPHA1, COPE, MED16, PHYKPL, MINDY3, ELOVL5, ZRANB2, HSPA1A, LCE5A, TYROBP, MICU3, AVP, CNBP, CREB1, EXO5, SNRNP35, C3orf62, IL17RA, COQ10A, COP1, YY1, PIK3AP1, ST3GAL5, SMNDC1, CNN2, KDM3A, ARHGAP30, CNOT8, TBC1D2B, TRPC4AP, CTSA, SLK, ZDHHC12, S1PR4, VPS72, MRTFA, DYSF, TUBA4A, MIGA1, TRAPPC8, NCF4, SNAP23, FKBP2, LAPTM5, DGKA, HMOX2, TYMP, ARL6IP4, TIA1, KPNA3, SIM2, DNAJC5, BDKRB2, KCTD20, TADA2B, RB1CC1, ZBTB35, TMPRSS3, OR2AG1, GRK6, CNEP1R1, S100A4, KLHL24, AOC2, PILRA, TSC22D4, CEP295, PPCS, CTBP1, ARPP19, PRR4, SAP30L, HNRNPH3, CFAP58, CORO1A, ATF6B, DAPP1, RTN4, CIRSR, FFAR2, ATP6V0D1, CXCR1, PLEKHB2, IDH3B, TMEM87A, NIN, LCMT1, PARP8, ATP11B, CYBC1, USF2, NRGN, MTMR3, KLF13, CTCF, C19orf38, TANK, RAPGEF2, CHKB, PGLS, SPTBN4, HEBP2, TMEM167A, SDF4, SSR2, ZFC3H1, CHD1, PPP1CA, CDK9, GIMAP6, RBM38, AK8, SCNM1, ARAP1, RALY, UBR4, ATP5F1D, SH2D2A, IRF2, DRD3, KLF6, TRAPPC6B, MYO1G, ISY1, P3H2, SNUPN, ARID3C, PARP9, SLC35H1, DDX17, ARF1, ALDOA

Column: mmc2.xlsx-V_eQTL_trans-cis_eQTL_Gene
Caption: Supplementary appendix 2
Genes (20): NCAPD2, RNF44, VAMP1, ANKRD34B, UVSSA, IFNAR2, CAT, RBM25, CDC5L, LYZ, ATMIN, VPS18, STX6, IFFO1, MXRA7, CDK10, FCN1, ITGB2, SLC38A1, EIF4E2
